Paper: PMC7556320
Gene lists read by software from the paper's tables and supplementary files (Rummagene). Names were converted to human gene symbols, whatever the organism studied; row order is not kept.

Column: v1.xml-Table_II-Gene
Genes (5): CD14, EPHX1, PF4, MAPK7, ARG1

Column: v1.xml-Table_III-Unnamed_1
Genes (26): GRM3, PF4, IFITM1, TXNL1, ARG1, SHC1, COL4A4, KRT4, POU2AF1, FOXO1, VDAC1, COL14A1, FGR, LY9, CD14, SLC22A4, NFAT5, SMC1A, KLRC1, SMAD1, NR3C1, EPHX1, VDR, SLC23A1, MAPK7, WASL
